Paper: PMC11236556
Source: Rummagene, which extracts columns of genes from supplementary tables. Genes are given as human symbols even where the study used another organism, and not in the table's order.

Column: fmed-11-1360966.nxml-Table_2-Gene
Genes (40): SLC6A4 GSK3B HMGCR PGR PTGS2 CDK2 AR ABCB1 AHR IL2 AKR1B1 EGFR CDK6 KIT CREBBP APP TOP1 CYP2C9 MMP9 CYP19A1 MAPK1 AKT1 DRD2 CYP2C19 TOP2A CDK1 TNF TYMS PARP1 CHEK1 ESR1 HSD11B1 MME F2 CYP17A1 ABCG2 SRC CFTR CA9 NR3C1

Column: fmed-11-1360966.nxml-Table_8-Gene
Genes (10): IL2 EGFR AKT1 TNF AR ESR1 SRC PTGS2 MMP9 MAPK1
